Gene lists read by software from the paper's tables and supplementary files (Rummagene). Names were converted to human gene symbols, whatever the organism studied; row order is not kept.

Genes (5): DCC, GAPDH, KDR, UNC5B, VEGFA
Column: APJCP-24-4285.nxml-Table_1-Gene

Paper: PMC10909082
